Paper: PMC4469637
Source: Rummagene, which extracts columns of genes from supplementary tables. Genes are given as human symbols even where the study used another organism, and not in the table's order.

Column: v1.xml-Table_1-Gene_symbol
Genes (27): HIF1A, FCGR2B, COL3A1, CXCL1, BCL2L11, SPARC, CD70, SERPINH1, SPP1, IGLL1, CD4, TNFSF9, SLC2A1, TYMS, COL1A1, TRAF1, CHGA, FSCN1, GAST, ICAM1, COL1A2, PTGS2, THY1, GPR183, REG4, SULF1, DKK4

Column: v1.xml-Table_1-Colloquial_name
Genes (5): BCL2L11, MT-CO2, GAST, GPR183, IGLL1
